Gene lists read by software from the paper's tables and supplementary files (Rummagene). Names were converted to human gene symbols, whatever the organism studied; row order is not kept.

Genes (11): AMBRA1 ATG12 ATG16L1 ATG3 ATG4B ATG4D ATG5 ATG7 ATG9B ULK1 UVRAG
Column: ijo-64-06-05645.nxml-Table_I-AMM

Genes (37): ABL1 ACBD5 AMBRA1 ANXA7 ARFIP2 ATG10 ATG101 ATG12 ATG13 ATG14 ATG16L1 ATG16L2 ATG2A ATG2B ATG3 ATG4A ATG4B ATG4C ATG4D ATG5 ATG7 ATG9A ATG9B ATL3 ATM BECN1 BECN2 BNIP1 BNIP3 BNIP3L C9orf72 CALCOCO2 CCPG1 CD84 DEPP1 RMC1 TIGAR
Column: Supplementary_Data.pdf-0-Gene

Genes (35): CLTC COPB1 DAP DRAM1 DRAM2 EI24 EIF2AK4 ELAPOR1 EPG5 EPM2A EVA1A FBXO7 FNBP1L FOXO1 FUNDC1 FYCO1 GABARAP GABARAPL1 GABARAPL2 GPR137 GPR137B GRAMD1A HAP1 HDAC10 HDAC6 HMGB1 IFI16 IFT20 IFT88 IRF8 IRGM LAMP2 RETREG1 RUBCN RUBCNL
Column: Supplementary_Data.pdf-1-CLEC16A

Genes (36): MAP1LC3A MAP1LC3B MAP1LC3B2 MAP1LC3C MAP1S MEFV MFN2 MITF NBR1 NFE2L1 NHLRC1 NRBF2 OPTN PARK7 PHF23 PIK3C3 PIK3CB PIK3R4 PINK1 PIP4K2A PIP4K2B PIP4K2C PLEKHM1 PRKAA1 PRKAA2 PRKN PTPN22 RAB12 RAB1A RAB1B RAB23 RAB24 RAB33B RAB39A RAB39B RAB7A
Column: Supplementary_Data.pdf-2-LRSAM1

Genes (38): MTCL2 RGS19 RNF166 RNF185 RNF41 RPTOR RTN3 RUFY4 S100A8 S100A9 SBF2 SESN2 SH3GLB1 SIRT2 SMCR8 SNAP29 SPOP SQSTM1 STBD1 STING1 STK11 STX17 SUPT20H TAX1BP1 TBC1D14 TBC1D17 TBC1D25 TBC1D5 TBK1 TECPR1 TECPR2 TEX264 TFE3 TFEB TM9SF1 TMBIM6 TMEM150B TMEM208
Column: Supplementary_Data.pdf-3-RB1CC1

Genes (29): TMEM59 TMEM74 TOLLIP TP53INP1 TP53INP2 TRIM17 TRIM21 TRIM5 TSC2 UBQLN1 UBQLN2 UBQLN4 ULK1 ULK2 ULK3 USP10 USP13 UVRAG VAMP8 VCP VMP1 VPS11 VPS16 VPS18 VPS33A VPS39 VPS41 VPS51 WASHC1
Column: Supplementary_Data.pdf-4-TMEM41B

Genes (9): WDR24 WDR41 WDR45 WDR45B WIPI1 WIPI2 XBP1 ZFYVE1 ZKSCAN3
Column: Supplementary_Data.pdf-5-WDFY4

Paper: PMC11087037
